Paper: PMC12166431
Gene lists read by software from the paper's tables and supplementary files (Rummagene). Names were converted to human gene symbols, whatever the organism studied; row order is not kept.

Column: main.nxml-Table_3-Gene
Genes (7): BAZ1B, CLK1, CYP1B1, PDLIM1, RPTOR, SLC25A46, ZNF180
